Paper: PMC9640600 (part 4 of 6)
Source: Rummagene, which extracts columns of genes from supplementary tables. Genes are given as human symbols even where the study used another organism, and not in the table's order.

Column: 42003_2022_4169_MOESM4_ESM.xlsx-Adeno_SMC_DS-gene; 42003_2022_4169_MOESM13_ESM.xlsx-Adeno_SMC_DS-gene
Caption: The combination of BMPR2 knockdown with hypoxia-induced differential expression of **1**  Supplementary Data 1
Genes (852): NDNF RNF126 GLYR1 DHX30 ITPR3 FARSB MAFB HSPA1A ELOVL6 FGF13 EREG MSMO1 YEATS2 SRPRB CFAP298 ALYREF NOP56 CD109 IFIT3 CD46 FRMD8 COL4A1 SGCG TIMP3 FOXD1 EME2 CDCP1 MTOR INSIG1 OMA1 ALG14 PLD2 PAFAH1B3 GAR1 STMN3 ENO2 CMKLR2 SEMA7A VEGFB ZNF703 PSG4 ZNF737 BNIP3 LYNX1 CLEC2D STIL CLK1 IFIH1 KIAA0319L FN1 BCLAF1 LPIN1 ARHGAP18 LAMP3 MLLT3 PYCR1 WDR20 ITGA3 SLC25A23 WASF2 HEXIM1 NMT2 COL3A1 NPLOC4 RIOX2 CCN4 MAT2A CSRNP1 MT1G SH3GL1 SLC7A5 COL1A1 BCKDHA FUBP3 GBP2 NATD1 CHCHD7 EBF1 NAGK FADS2 PLA2G15 UACA PIR EHD1 GPX3 DIAPH3 H2AZ1 MKNK2 HEXIM2 FDPS DHX9 EFNA3 MACO1 MYBL2 ITPR1 ZNF185 RHCG SMC5 IRF1 EBNA1BP2 IL36B FBXO27 MVD CSF2 CIP2A FKBP11 MNMIP1 BID NPTX1 CSPG4 SLC38A7 HK2 ERO1A NPC1 SH3RF1 LRRC59 STARD7 POLD4 YKT6 PIGV LAMC2 NUDT3 CLUH DHCR24 MCM6 ERF HILPDA TAGLN TIMM50 FGF11 ADPRH RNASEH1 KDM3A BGN TMEM233 RECQL5 CDH2 EEF1AKMT4 SERPINA3 MECP2 HBEGF PSME4 GAB2 PECR ROBO4 RAB32 ZNF396 RPL35 KPNA2 OGFRL1 CENPL MTIF3 PAQR4 CDC37 MAMLD1 BEST1 SCN1B INSYN2A DNER PTBP1 MANBA ABHD11 CHSY1 KCNJ2 PDCD11 GCNT1 DBP KCNK1 PDK1 AKAP8 LMNB2 MECR SMPD4 SH3BP5L FYCO1 GFUS KLHL24 LIMK1 SPNS1 SNX4 DDX39A DHCR7 KMT2E OPTN CTDSPL2 TES SMIM10L2A MT1M STRAP CLSTN3 TIMP1 GNPAT RRAGD CLIP3 MTA2 CD68 GABBR2 LUC7L SF3B1 DPY19L3 SHC2 COXFA4L2 SLC25A42 LEPR NEU1 KDM4B SPAG4 PODXL ANKRD1 SLC16A3 MOK CA13 DDX21 SRP19 CEP290 SEC13 IFITM3 HBA2 SERPINB2 HBB IFRD2 PPP1R13L PCDH9 ARF4 PAM PLCB1 PLAAT3 ISYNA1 FBXW4 ARRDC3 SERPINE1 LRP4 SMURF2 PCSK9 NKX3-1 DTL ADAM19 ENTPD7 IDI1 RHBDF2 TGFB3 RELB TOP1 XPNPEP2 PNRC2 ZNF285 VARS1 VEGFA GLMP CD274 DROSHA NCKAP5 MOXD1 TIMCC CRABP2 HIF1AN NMB TM7SF2 GPI ITGA11 TPI1 ARHGAP23 SOD2 C1orf122 TRPV2 CHURC1 H6PD TCEAL1 NAMPT ZCCHC8 ABCA3 PELI3 PNP COMMD5 TENM3 ORAI3 IFFO2 AMOT GSTM2 ZNF395 TNFSF9 EDN1 ARMH4 ABCC2 DKC1 KIF14 IGFBP7 BMP1 SLC25A12 SCARA3 CCNG2 GATA2 C1QTNF5 EIF6 TACC2 DDX1 KRT18 INPP5A ANKRD12 OPLAH CHD1 IGFBP3 H1-0 KRT19 EIF2B5 CTPS1 TM2D2 MFAP5 STX17 ZNF316 RPS12 SUPV3L1 TUBB6 TMEM109 SLC25A1 KCNMA1 FABP3 MT1X FKBP14 SRD5A3 SERPINE2 CHSY3 NCDN LCORL WDR18 ACAT2 HSD17B10 SULT1E1 TUBB2A SLC16A14 GINS4 SLC38A12 TNS3 PARP14 ANKRD37 DCC GABBR1 SV2A TNFAIP8 TDG SLC22A23 TIMM23 RPL18A RASSF4 DACT3 SEPTIN5 SYNGR3 TULP4 ACTMAP STARD4 NADK RASA4 PLIN2 SAP30 STBD1 C1orf50 SRM MTSS1 LDHA P2RX4 GAB1 PRCC SREBF2 LRPAP1 NACAD BECN1 GPNMB IRF2BP2 ACOT1 C12orf76 SLC36A1 ADAMTS18 ALDH6A1 PNPT1 TMEM97 TOGARAM1 ASNS RAB4A SPON2 TCAIM SRA1 DUS4L-BCAP29 SLC52A2 GAL3ST4 ARL10 ZNF516 BOP1 RPL31 MARVELD1 PCYT2 ZNF525 DNAJB11 BAMBI ICE2 PLEKHO1 LETM1 BAK1 TUBA1C SPATA7 PLCD1 SLC1A5 RSPH3 CCN2 EIF5A HSD17B7 KCNAB2 STX2 ASPN TUBGCP2 ZNF581 QPRT MFSD2A FGF16 C3 LTBP2 HMGA2 LRRC75B RBMS1 GLS PIK3C3 SRR TUBA1B PPP1R3G GYS1 CYP51A1 SMG6 KLF5 ATXN3 LRP11 TRIM69 CCDC77 HCFC1R1 FIG4 PFKP POSTN ABLIM3 FTSJ3 BLCAP ISG20 TFDP1 PHF12 PCYOX1 CSRP1 HSD17B14 FADS1 AHNAK2 COL4A2 VMA12 PDCD1LG2 CCZ1B BAZ1A PI16 SULT1C2 COPS3 VAV2 DDX5 HPS3 PHC1 GBE1 KRT10 METTL22 PITHD1 ERG28 NMNAT2 PRPF31 ZNF471 TBCC NECTIN1 TSLIG3A MIDN CRISPLD2 POLE ZNF292 DBI DLG4 TFRC CLDN14 TBXA2R EMILIN2 ADORA2A CXCL1 MAOA AOX1 HNRNPAB PRXL2A RBM3 TAF13 UBE2E2 XPO5 DARS1 POU2F2 PTGIS CYP27A1 CASKIN2 HMGCS1 FMOD INKA2 KIF20B HES1 SLC7A11 POFUT4 OSBPL2 CA9 CDH5 SLC43A3 COL8A2 ARC FJX1 STXBP1 FEN1 CACNA1A FBLN2 INTS7 THY1 PCDH10 CACNB1 FBXO33 RASA3 CEP350 U2AF2 AIMP2 GTF2IRD2 DDIT4 PPIF JTB GPR146 TGM2 EPC1 TNFRSF14 KDM4C TNFSF12 KBTBD8 WDR31 FBXO32 TNIK SLC39A7 SGMS1 ERMP1 NARF RRP15 FNIP2 CCDC80 KIAA0319 ANKRD10 ATAD2B FSTL1 ZPLD1 MLPH ZNF385A RHOJ FECH SEC61B KCTD5 RAB8B CKMT2 ZNF530 NDRG1 SQLE AGBL5 PPP1R3C S1PR1 HSPA1B RNF128 MICA PLXNA2 SRSF2 R3HDM4 MXI1 FBN1 PYGB PHETA2 LUZP2 SERPINH1 ANO3 DUS3L THEMIS2 PER1 SMN2 PRP4K POU6F1 ATP6V0D2 TMEM39A TSPAN9 EGR1 EGLN1 FASN ACSS2 HHIP BMS1 MMRN2 CHMP7 IL36RN ELN CRTC3 PATJ DIRAS2 MPP2 PIH1D1 GRB14 LENG9 TPP1 COX11 H2AC6 YIF1A COPG1 OGFOD1 NSUN2 EMP1 VAC14 DNAJC9 SSPN SLC2A1 FAM227B MTFP1 FARSA IL13RA2 SLC35A2 RPS28 MMAB LYRM1 NCEH1 ZNF658 GRIN3B DUSP14 EBP COL5A2 FAM162A EMG1 SNCA RAB13 SCARB1 CTSS ZNF668 ZBTB37 CDH13 CPLANE1 RPS27 ARLN XYLT1 H2BC4 AKAP6 MMP1 RGMB STEAP2 KIFC2 TBL2 EPOR C3orf62 TRIM26 ADSS1 C19orf47 SCRG1 COL5A1 AK4 ADAMTS12 TADA2A LAMC1 PGM1 PTK7 MXRA5 CA12 TET3 NDRG4 NUP35 TIGAR EIF4A2 NBEAL2 RIN2 TDRKH CNNM2 PET100 QSOX1 LSS PRELID1 DUSP2 AMPD2 IL1A GM2A EEF1A2 MNT DDAH2 NPTXR KLHDC3 OAF PPP1R13B ITPA COL1A2 RHBDF1 LCOR PTGER3 SAR1A CTSK HSPA6 IRAK3 WBP2 ZNF774 ZNF277 TRAPPC10 PDK3 TMEM132B MFAP4 RGS4 TCAF2 ST6GAL1 WDR46 AGBL3 CEP68 DMKN ZNF740 EBF3 TSPAN13 SCD SPRY4 KLF7 PAQR8 QPCT B3GALT4 CACNG8 PHGDH SOX12 ETV5 ALPK2 ZNF420 COMT PDE3A CCDC127 SMIM29 NUP88 SEC23IP CBX7 TUBB4B EFEMP1 IL4I1 PLEKHM3 RAB3D SGPP1 DDR1 TAPBP NFATC2 PHF1 UTP18 CCDC30 SLC7A1 RPS17 COXFA4L3 EPHB1 PLPP2 PMPCA ABHD17B VEPH1 DKK3 ATP13A2 TSSC4 ATP11C AFF2 ATR ADAP1 EVA1A P3H1 PFKFB4 MAX PLAU ALDOC ASS1 MPC1 CDH11 CCND3 AARSD1 SRSF8 SAT2 ATAD3A MBOAT2 ACVR2B EPB41L1 ZMYND19 ITGB3 SFPQ DLC1 NOP2 ABCF3 SVEP1 SEC63 AKIRIN1 BDKRB1 TAPT1 SAMD14 SULF2 PITRM1 RCN3 IFITM2 ACE RHOC FDFT1 STATH MBD2 DIS3L SPARC MAK16 NOL6 RSPO3 RBPMS SMARCD1 CSF2RB MT2A PDXDC1 EIF4EBP3 WWTR1 FXYD6 H2BC5 PMM2 CDC14B NBPF19 PSAT1 RPS29 ITGBL1 SULF1 PSPC1 SARM1 SPOUT1 BST1 LNPK MYCT1 MYBBP1A RASL10B NOL3 SLC7A2 PDE4C HAS2 CEP250 CAPG MSX1 SLC20A1 DNMBP CDC73 ZNF821 CCNG1 SLC71A2 P4HB CPAP ADGRG1 BNIP3L H2AC19 ARL4C SULT1B1 ZNF780B MAP2 BTBD8 LRRC8A H2BC21 IL21R ENY2 RARRES2

Column: 42003_2022_4169_MOESM13_ESM.xlsx-IPAH_disgenet-IPAH_disgenet
Caption: associations24. DEG from our models and other published datasets are listed in Supplementary Data **10**  Supplementary Data 10
Genes (691): YWHAB TBPL1 SMAD1 GRIN1 SESN2 SFTPB LGALS3 DDAH1 CCND1 P2RX1 CXCL12 ADAMTS8 IL2 MFAP1 SNRNP70 SUMO1 SELENOW ALOX5 KCNA5 ABCB1 GBA1 PTEN DNM1L CES1 TNNI3 MT-ND5 SOX17 MCAM KLK1 FOS HMBS LEF1 TIMP1 IFNA1 ELN SKIL NPPB ENTPD1 STAT6 CHI3L1 HPGDS ACE2 ISCU CCL21 PDK1 NFIX BMP4 TAGLN ANO1 RHOA MT1A MUL1 PTK2B PKM ROCK2 EGFR CCR5 CBLL2 PDSS1 DNER TOPBP1 FGFR1 ARSA SIRT3 CXCL8 ENO1 LPAR3 PECAM1 IRF5 TRIM13 PAM16 VIP TGFB1 BMP2 THPO TLR3 FOXM1 IL17A CFD CFTR ROCK1 AHR SMURF1 MMP1 SFTPC NCR1 NES NR2C2 PVR CXCL1 CCR2 PRKAR1A IL22 BRD2 TP53 MMP9 PDGFRA SNX10 CCL4 DLEC1 CENPA DYNLT1 ACE TP53BP1 TBX1 NR4A3 NFE2L2 SNRPD1 PSMD9 ACTBL2 ABCC8 AKT1 CCL5 LOX SOD1 SMN1 PTGDR2 ATG7 GPI GZMB SERPINA12 COL1A2 HDAC6 DAPK2 H1-0 TNFSF11 GLB1 SIAH2 GNLY CHEK1 RUNX2 GDF15 EDNRB FGL2 VIM MT-CO2 CDKN1A RNPC3 SGK1 ID1 CCR1 NOTCH3 FGF7 CAPN1 CHEK2 G6PD ACTB GATA6 PGPEP1 SAMHD1 ADIPOQ FOXO1 PF4 MUC6 MRGPRX4 COX5A KIAA0319L ELAVL1 APEH MCPH1 ANG HBB C1QTNF9 SYT1 IL6R FIG4 MMRN1 ALDH7A1 RPTOR JPH2 MCAT ANGPT2 VEGFD GSK3A DLL4 IGF1R LIMK1 PDE1A PLA2G4A HSPA4 MLX MDM2 ATMIN VAC14 SMAD3 GRIN2B FHL5 PDE5A LIPT1 AXIN2 PTBP1 HDAC5 PAH SMN2 CTSD SARS2 RNF213 REN THY1 RACK1 SULT1E1 NKX2-1 ATP13A3 VHL NOS1 COL18A1 VWF RND3 PFKFB3 RING1 PIGN BGLAP DNMT1 NR3C2 KRT18 CD40LG ATOH8 UTS2 PIK3CA SOCS3 IFI27 RPL15 FIS1 RYR1 GPR151 HSP90AA1 EPHA1 SELPLG SLIT3 TCIRG1 ELK1 TGFBR1 CFH TMEM70 WNT5A PXN CACNA1D CPOX ITGB3 IFNB1 SELENOP SERPINE1 TM7SF2 SIRT1 CBLN2 RPSA VCAM1 UBE2A SBNO1 IL12B PAG1 SOD3 HDAC1 PIK3CB EYA3 AR FHL1 EPHB2 TPT1 IL13 RNASE3 HIF1A RBPJ NSD2 IL23A POU5F1 MGP MSH2 AIMP2 BRAP PLCD4 SOD2 PLAT MMP2 HDAC4 ACHE DCTN6 HMOX1 AGTR2 TBX4 SETD2 ATF4 HOXA5 CCR7 CHST3 MRGPRX3 CA1 MT1E LGR6 ADRB2 MEFV EIF2AK4 CCN1 COG1 TGFBR3 ASAP2 CA9 DENR GRAP2 EGF TNC LRP1 SBNO2 RHCE TUG1 IL4 FLNA NPPC MED12 ACOT7 TWIST1 FGF2 SLC3A1 ADCYAP1 MME POSTN PCYT1A PRKAB1 MRGPRX1 BGN TMED7-TICAM2 STAT1 SLC6A4 SRC MAPK1 ERG MUC5B SPG7 ITSN1 PIK3CG PTGIR LEP CHDH OXER1 MFN2 IL10 PIK3CD SMAD4 S100A1 TGM2 ATM ROS1 HGF BCL6 PPCS MAP1LC3B ERN1 ACTA2 GORASP1 BMP10 KCNK9 ATP5F1A PDK4 AKT1S1 NAMPT SAFB HAMP NEDD4 KLF6 NOS3 HDAC9 TEK HMGB1 PPARGC1A TRPV4 MTOR FSD1 KLF4 KL ASRGL1 ITGB1 ASIC1 AGER EDNRA PRKAA1 MRPS30 BMP7 PIK3C3 ACTG1 LAMB2 ABL1 IL6 EOGT NOTCH1 TIMP4 S100B LGALS1 ATF6 LAMA2 IL21 STAT5B MOK TUSC2 BRD4 TRPC1 CTSS HEY2 DNAJB1 GABPA ALB NR4A1 UTRN LATS1 BSCL2 PTPA GSTM1 ANXA5 EDN1 CCN2 ARR3 MAP3K7 CYP19A1 MTPAP MIEF1 MAPK3 AHSA1 SCARB2 SERPINA3 MIF MRTFA PTX3 VEGFA CYP1B1 HSPG2 DUSP2 TRPV3 JAK2 CS XBP1 KDR EBI3 MT-ND4 ZNRD2 ESR1 NAAA NOX4 SLPI S100A4 RNF19A PPP1R1A FOXO3 RUNX1 ABCC4 IL18R1 ENG PSMG1 MSC LONP1 BMPR1A PDZK1IP1 DUOX2 APRT NOX1 ANGPT1 IL1A HLA-DRB1 STOX1 BID EPAS1 CXADR STIM2 BCL2 NFKB1 HMGA1 CYP2C9 CD14 NR1I3 NFATC2 STAT5A AQP1 CAV1 TMOD3 VPS51 DOCK6 KCNH8 SLC16A1 CXCR4 SLC8A1 RELA PDGFA PIM1 LIPA CDKN2A CPT2 KRT8 AGPAT2 TPH1 PRDX1 CASR BMPR1B HTR1B CRP HLA-B SFTPA2 KNG1 HAS2 CRMP1 COL11A2 GPBAR1 PRKAA2 GDF11 IMPA1 CLDN1 GGCX EFNA1 RBM45 FLT4 PRDX2 CTNNB1 PPIA PLK1 ADCYAP1R1 ARHGAP31 EPHA3 BCR NOD2 TMED7 METAP2 NLRP3 MICAL2 MT-ND6 CLIC4 CPB2 PTGS2 VDAC1 ERCC3 DECR1 CCL2 CD163 CD177 PGF PTPRC EZH2 MPL ANPEP POLDIP2 ARCN1 IKBKG APELA PDAP1 IFNAR1 KCNH4 ABCA1 G6PC3 SPRED1 GJA1 IFNG PAPOLA TGFBR2 PRKN AGT HMGN1 FOSL2 P2RX7 ACVRL1 WNK1 MAS1 THBS1 ADAMTS13 CPT1A CD47 CAPN2 FOXF1 PARP1 THBD F2 BMPR2 POTEM DYNLL1 BANF1 MIEF2 COL1A1 SLC25A24 TRAM1 FOXP3 CYP1A1 CAMP KAT5 FSD1L TRPM7 MUC1 ACP3 SPECC1L F2RL3 SETD3 IDUA CAVIN1 HTR2B FZD4 ELANE CCR6 ASAP1 PTGIS TERT PPARD DUOX1 FLI1 CHPT1 TRAF6 CEACAM1 HEXIM1 IL37 FAS CHST13 CSF3 MT-CO3 CTBP1 MCU KIRREL1 UCN2 IL33 TRPC6 HBG2 COLQ CRK TYRP1 TRIM21 SLC37A4 NT5C2 ALMS1 APLNR LIFR PPARG DYM KITLG IFNA13 TICAM2 STAT3 TH IL1B HNF1A P4HB FBXO32 H2AX EGR1 AGTR1 SELP KCNK3 REG3A TEC TLR2 ADO NFATC3 GPRC6A APLN NFU1 CCL19 CCND2 ACTG2 ALDH2 PLG TNF MYLK3 ATG5 CREB1 IL18 MT-CO1 NEDD9 TNFRSF11B PIGA POU5F1B ITPR2 F10 HLA-C PRKCD TXN CDH5 MAPK14 KRAS SORL1 MMACHC COX8A SMAD2 SMAD9 RAF1 SPHK1 PLN ARRB1 MT-ND1 MRC1 SPP1 GDF2 CLCN7 MPO PERP NOS2 ICAM1 MAP3K5 DLC1 PTPN11 PTGS1

Column: 42003_2022_4169_MOESM13_ESM.xlsx-IPAH_PAECs-IPAH_PAECs
Caption: associations24. DEG from our models and other published datasets are listed in Supplementary Data **10**  Supplementary Data 10
Genes (427): INHBA ADM2 SDF2 CFB SOCS2 UBL5 LRRK2 ARMC9 BDH1 M6PR INSR C3 RBM24 CA8 SOD2 ITGA1 MYO1B PDGFRB UBD SOX11 CCL5 GBP5 KBTBD11 FBXW4 THSD7A FRAS1 TSPAN15 EIF1AY NRARP TOGARAM1 EBI3 POU4F1 TSPAN33 CCL2 EPHX4 PDZD2 GARRE1 IGF2BP1 SEMA3G COL5A3 SP110 KCND2 TSG101 LAPTM5 RCAN2 SLC35A2 RELN RASGRP3 RET DNAJB9 KLHL2 MAX USP9Y SLC6A4 SAT1 TNFRSF21 DRD2 CXCL12 FAM89A RNF146 USP11 TMEM9B EFNA5 FAM222B EMID1 HSD17B12 RGCC NTN1 PLVAP SCN3B GJD3 NAV2 SH3GL2 CKMT1B ITGA9 ADAMTS2 UNC93B1 RHOU SLC25A28 HTR1B RTP4 GPCPD1 OR2I1 SALL1 LAYN NDFIP2 SERPING1 ETV3 CARMIL3 A2M MAP1LC3A UNC5B NOS3 DUSP1 KCNE3 HERPUD2 ATP10A COL4A1 TFIP11 ASAH1 GOLGA7 PTPN3 PKIG INHBB GSG1L EFNA1 CCNJL TRIM2 AIDA EHD3 LPIN1 GATA4 THSD4 GPRC5B B3GALNT1 PTPN6 HSPA1A FBN2 MALSU1 ITFG1 H3C4 KLHDC8B MMP17 SLC35E1 PIP5K1C PARP11 ACVR1 IFI35 IER5L NPAS4 NME1-NME2 DNAJB2 HSD17B2 SLC45A4 STON2 TNFAIP1 EPHB1 TMTC2 FICD PLPP1 CHSY3 SPON2 CMPK2 KANK3 TBX2 ADGRG3 FDXR PAMR1 ILF3 MYLK2 CNKSR3 BRICD5 NFKBIA COL4A2 CLEC4M FOS GPC6 CEMIP2 COL6A2 STAT1 MAF BCL2L2 MAP2K6 ASPH RCAN1 ABCG2 FBXO28 ERV3-1 RAMP3 SULT1A1 ZNF117 SMPDL3A CDH20 HES4 WNT5A ACHE ANGPT2 ABHD16A CRISPLD2 MAP3K1 USP31 KIAA0930 HERPUD1 ZNF185 GRAP PRRT2 GLIS3 H2AC15 MRC2 ADAMTSL1 ABI1 WNT2B LBH TENT5A IGFBP7 NT5C3A PPM1K CHRD TENM2 FSTL3 COL27A1 HMGB3 FZD9 SEMA7A OTUD1 ABCA4 TIMP3 TSC22D1 ADAM19 CEMIP ITGA11 LHX6 SLC7A8 SUV39H2 SLC25A25 PDPN LZTS3 DAW1 PCDHB14 SUSD2 RPS27 PRRG4 TRAPPC12 ABHD12 ACKR2 EDNRA SLU7 LPIN3 DSEL C1orf226 ARIH2 HES1 TNFRSF19 PRSS12 SFMBT2 SPSB1 LYST SMOX CGNL1 BMF ATP2B2 TYMP IQSEC1 HOXD1 MDM2 DDI2 ACSL5 ZFY ENPP2 KIFAP3 EXOSC4 LYSMD2 TMEFF1 ARMCX3 IRF8 GABARAPL2 MRC1 GPR85 IGSF3 IFI30 LZTS1 CEBPB ZSWIM5 SPNS2 ARL4A DIS3L DENND11 ODC1 PTPRE ATP6V1H GALNT18 UNC13D DUSP8 PANX1 METTL27 ALPL HERC5 KRTCAP2 JUNB PAM KCNQ5 SLC24A1 LAMA2 HAND2 RASGRF1 F8 HEY1 C1orf198 SYNM OAS1 COL12A1 RAI2 NFE2L1 GPIHBP1 CDK6 LOX MCOLN1 EDNRB THBS2 MAGED2 SULF2 PFAS C1R DOP1B TNFSF10 THY1 SYT3 LIN7A CD36 TOM1L1 NSG1 DDX60 BCHE ADAMTS15 CPM DERL1 DSP NHSL2 AHNAK ARHGAP12 SPARC PELO HS6ST3 MAFK VWA1 PAPLN C1S LTBP1 GTPBP2 RBP1 F2RL3 CHPF SCNN1G PGAP4 DKK3 CXCL11 RNF114 ZNF804A FOSB PNMA8A MOB3C FRMD3 PRR16 DENND2B MINDY3 ETS1 EFNB2 LRG1 FLT4 SERINC1 CIMAP1B SLC15A3 EPHX1 GIMAP5 NSMAF NBEAL2 ACP2 SPRY1 HAS2 DTX4 SH2D3A GMFG UTY SLC39A6 ADGRF5 TNFRSF4 HRH1 UGCG MFAP3L PSEN2 LAMB2 CCND2 SELENOP CD81 NCAPD2 SPTBN5 DARS2 ATP5MK RHOB MYL9 CENPP AMMECR1L TUBA1A YPEL5 SH2D3C IGF2 CACNG8 TMEM181 KDM5D CTSS COL25A1 LTB EXOC3L1 PLCB2 ELOB SAMD9 SGCE ADCYAP1R1 TSPAN13 PNPT1 MX2 FAM174B DDX3Y IFIT3 DHH SCNN1B KITLG COX7A2 ABCA8 RND3 CD69 RASSF2 ANO9 CEP104 H1-1 TMEM167B CPEB2 VGLL3 APOD ISG20 B3GNT7 ORMDL3 TMEM87A RPS4Y1 SNCA ESRRA BRCA1

Column: 42003_2022_4169_MOESM13_ESM.xlsx-IPAH_PASMCs-IPAH_PASMCs
Caption: associations24. DEG from our models and other published datasets are listed in Supplementary Data **10**  Supplementary Data 10
Genes (704): BLM SLC75A1 ZNF236 CDCA5 CEP55 FAHD1 RIMOC1 GPSM2 POLD4 SLC67A1 GUK1 H3C6 PAG1 MYH7 LIMD1 SLC2A1 CKLF TNK2 RESF1 BUB1B BCL3 LY6E EPSTI1 CENPM KIFC2 DACT1 VEGFA GOLIM4 DHRS12 BORA CCNB1 TOP2A TVP23C-CDRT4 TTK RUNX1 NDOR1 TNFRSF11A POLQ NASP DEPDC1B APOBEC3B OBSCN PEX14 ARHGAP11A E2F1 LRP3 TNFRSF6B EDC3 CLDN23 CIP2A CLDN15 PFKFB3 NAXE BRCA2 ATXN2L SSPN PROCR KIF23 MRPL14 CENPP CABYR TMPO GINS2 IGSF10 PIN4 ATAD2 ACOT1 ITPR1 DCTPP1 MAPK8IP3 ANKZF1 SIRAL1 SPAG5 CCNA2 QRICH2 SMAP2 PCDHB2 C17orf107 SQLE ZWINT NGEF CHD7 KIF2C HTATIP2 SLC22A23 MAN2A2 MTFP1 H2AC6 PCDHGC5 KIF24 TMEM219 APBA3 LCTL RGN SKA3 FEN1 DPF3 TRIP13 SLC29A3 ALDH7A1 SEC31B TRIB2 IRAK1BP1 PRRG3 COX6C ZNF598 HMGB2 DTL IFI6 QDPR TMEM9 BTBD19 KIF20A CREG1 TACC3 ZFYVE28 P2RY11 DNAJC16 NRSN2 ASPM TUBGCP6 PBK SEPTIN6 CCNB2 SEZ6L2 KNSTRN ZGRF1 VAMP5 PPIH MYBL2 CRACR2A IFITM2 TDP1 RNASEL HVCN1 ZNF587 CORO7 PPIL3 RAD54L GTSE1 MSMO1 IFITM3 L3MBTL3 DNAJB5 NCAPG2 IL32 TRAF3IP2 PSMB8 DCP2 PFKFB4 ARFGEF3 U2AF1L4 ACAD11 SFSWAP DOCK2 SACK1D HERC6 NRP2 CDCA8 FDFT1 CKAP2 GFPT2 GAP43 CDC25C DGKD ERH DBF4B ZBED6 GSTO1 DTNA SPTBN4 CDCA3 UTP14C ISG15 ZNF471 RAB27A ZNRD2 INPP5K KIFC1 COL18A1 EPN2 HYLS1 YBEY ASNS RUFY1 TCN2 SUGP1 TMEM59L HAUS1 SPAG4 CENPF PRIM1 MAMDC4 SBNO2 RPS6KA2 HERC5 ABCA3 LY6G5B CADPS PLK4 PLAAT4 NUSAP1 SP110 PARP9 NPC2 ARPC1B RSPO3 MRPS28 MFAP4 PLA2G5 AHRR MNS1 NPTX1 ABCC1 BTAF1 PLXNB3 NCAPD3 CYB561 ALDOC PARPBP ASF1B CMTM3 CAPG DOK3 CHURC1 ESPNL BHMT2 DSN1 ZNF395 TROAP FNDC1 MEDAG PITPNA RACGAP1 PTGS1 ATG13 LMNB1 WRAP53 PLA2G4C PSAT1 FBXW7 DNAAF5 NBL1 SLC26A6 PTTG1 TMEM106C ADCY6 HJURP PRPH2 NDUFA2 GNG11 PSD4 CERS4 SPC24 APOE NSDHL ITGA6 IFIT1 HSPA1B PHKA2 TRIM16 EXOSC7 A2M FBXL6 CKS2 STEAP2 RORA C2 CDK16 PDE4D SPC25 FRA10AC1 ACOT8 ANLN MZF1 IFITM1 PKNOX1 CD47 ALPL HTRA3 GDF5 MITF STN1 KCNJ8 SUN1 BBLN AGTR1 C1QTNF6 MVD MDH1 HLA-DPB1 NADK PDK1 HSD11B1 ZNF280D FAM20A SMCO4 KIF18A JAM2 MICB FRG1 CDC20 RASL10B APOL1 DTWD1 CCNL2 TELO2 B3GLCT ERCC6L MYRIP TAP1 ACACA DLGAP5 EIF2B3 PIMREG SHCBP1 KCTD17 MICALL1 ADIRF SELENOM CENPA LAP3 ARL3 HMGB3 CD68 ORC1 TFPI2 RNASEH2A ACAA2 KCNMB4 FAM156A PLEKHG2 TRMT2A CENPX CKS1B GPM6B MVB12A SAMD11 RAD51AP1 FN3KRP HAS3 UBB NEIL3 CNOT6L QSOX2 CPXM1 ZBTB7B PIANP KPNA2 OAS1 NPTXR KIF18B PKNOX2 TTC13 AMER1 TK2 CEP57L1 POGLUT3 ZNF770 TCEAL8 RUMY4 CCDC102B IFIT3 RUMY1 TTLL5 PKIA RUMY2 CBS DOCK10 TSPAN31 ARHGEF39 KIF15 CCDC15 OTUD3 FAM156B SNX2 KYNU KNTC1 GINS1 HIC1 PPP1CC ALDH5A1 RPP25 PBX3 NPIPB15 TIMP2 VMA22 NCAPG ZMYND8 CCDC18 SLC39A8 KIAA0586 HMGN2 SUB1 NPAS2 ARHGAP6 AHDC1 BBS4 CRISPLD2 UBQLN4 H4C15 PIK3C3 TICRR ESCO2 TIMELESS MGME1 CENPW CLK2 P2RX6 CNP ERCC4 CTSH ADNP2 SMC5 IGFBP4 COXFA4L2 PARK7 YEATS2 FES CRYL1 CCDC170 KDM6A TMEM135 STMN1 IDI1 WDR19 PPFIA1 VPS13B ETFB NFKBIZ EFR3B SIX5 CORO1B KLHL4 MELK ADCY7 ANKMY1 INSC CCNF TMEM229B ZBTB38 HLA-E CENPK EME2 COA1 AURKB AK1 ZNF692 LPCAT3 SMIM14 GASK1B TBC1D31 SNUPN FIS1 MRPL13 CTHRC1 PTGES NINL AKR1C2 TSR2 INCENP TMEM208 FCHSD1 RAP1GAP2 NUF2 H2AX ZP3 ALDH16A1 BEND6 SELENOF WDR62 CDK2 THRA BLOC1S5 BRIP1 SIGLEC15 GPX3 MGST1 KIF20B AURKA DNAJC4 SGO1 GOLGA3 ABITRAM ZNF595 MND1 LTB4R SKA1 F8 STX16 ZNF93 SLC7A5 MIS18A HMMR CSNK1E RSRP1 SETD5 SERPINI1 SERPINB1 PCLAF UQCC2 IFI30 CLCA2 SGO2 PIEZO2 GPR153 UQCR11 GCN1 C2CD2L RBM33 SLU7 TBC1D3D FBXO5 SAMD9 ITSN2 NDUFS6 DLG1 CDK1 COX14 CD2BP2 MFAP3L FADS2 HLA-A LMNB2 TRIM3 KNL1 SLC25A16 IFT57 DCN FMOD KIF22 EIF4ENIF1 RNF207 QPRT H6PD UHRF1 C1S PHETA2 TP53INP1 LCAT TMBIM4 CIT KIF11 TRAF4 TK1 TCF19 ZNF548 UBE2T ACSL4 GTF3C6 HSD17B4 FECH ARPP19 ICAM1 PRR7 KIF14 RPA2 SNX1 PARP1 PRPF38B KHDC4 CSNK1G2 IQGAP3 SAPCD2 HLA-F H2AZ1 PEX19 CACNA1C NDC80 CDA BMI1 SELENOP CENPH CCN5 NCAPH TAP2 HASPIN CTSO B2M PRG4 SAMHD1 ZNF276 IFI27 PTPN4 MCM8 IGF2BP2 IFT22 ACOT2 FAM111B SLC39A11 ENO2 NCAM1 PROS1 PLK1 SMN2 NEK2 MSRB2 MKI67 GAS2L3 ORC6 CENPE EZH1 CDKN3 MED23 SHISAL1 CDC45 C4A AGTRAP GPCPD1 MAD2L1 EPM2AIP1 FAIM2 CKAP2L PTGIS RFX7 GABBR1 DHCR7 HACD4 AFAP1L1 MTG1 CLCN6 CDC34 SLC1A4 ERCC5 BIRC5 LGALS3BP GLMP ACAT2 ATP5ME PAXBP1 DHRS3 FAM149A MADD MX2 TNRC6C LIG3 STEAP1 HSD17B11 MYCL TPST1 ZEB2 PSMC3IP PRR11 CLSPN UNC119 SLC22A3 RHNO1 CYBC1 TRIM46 SPRED3 SFXN3 KCNE4 ARHGAP19 CDKN2C FANCA INPP5B CENPN RARRES2 LENG8 KCTD13 OLFML1 BTN3A2 ADAT2 MT1M SUV39H1 NNMT TVP23B ZNF234 SLC2A5 SCG5 GMNN CPAP PWP2 RRM2 RAB9A HLA-C ACE TMSB4X UBE2C CDC42EP2 PWWP2A FOXM1 SRI DERPC SCPEP1 TET3 CHAF1B CPSF7 NEURL4 PSMB9 MCM10 MVK BUB1 PRC1 KIF4A SMC4 NDP PHF11 SPTLC3 C1RL POC1A PKMYT1 OGT PRXL2C

Column: 42003_2022_4169_MOESM13_ESM.xlsx-PAH_disgenet-PAH_disgenet
Caption: associations24. DEG from our models and other published datasets are listed in Supplementary Data **10**  Supplementary Data 10
Genes (377): METAP2 PIK3CB MOK TPT1 PDSS1 THPO MUC6 BMPR1A ATM GDF15 SFTPC PPIA GJB2 NOTCH1 HMGB1 SOD3 HYDIN SMURF1 ENTPD1 CCN2 ADAMTS8 MME SOX17 DENR ACTB SFTPA2 KCNH8 IL2 NOX4 DLL4 MT-ND5 MMP1 PPCS LIPA NFIX PFKFB3 P2RX1 PHIP SETD3 NFU1 MGP SMAD4 ATOH8 PIK3CD LGALS3 FHL5 ADO KCNK3 HTR2B CASR SPP1 SBNO2 CCR6 JPH2 RBPJ PTEN MT-ND6 KIRREL1 DECR1 JAK2 UCN2 IL12B IRF5 COLQ FOS ASRGL1 DLC1 APLN ACE2 XBP1 CES1 FGF7 APLNR PIGA VCAM1 GDF2 LAMB2 HLA-DRB1 GZMB CHST3 GJA1 MCAM BGLAP HDAC6 SERPINA12 CAPN1 MAPK3 MMP9 CAPN2 LIPT1 TERT PRKAA2 MPL MT-ND4 VAC14 BRD4 TGFBR1 NOD2 SMAD9 CLIC4 KCNA5 IFNB1 SPECC1L IL6R COL18A1 MAPK1 BID CPT1A HIF1A NOS3 PTGIS WNT5A HSPG2 CAVIN1 TNFSF11 ENG SLC6A4 HGF SLC16A1 APRT AGPAT2 EPAS1 TNF TTN PTBP1 TRPM7 ITPR2 CTNNB1 KLF5 LIFR BANF1 PPARG CPT2 STIM2 AGER TGFB1 PAM16 NOS2 IDUA PIK3CA TICAM2 MT-CO1 SNRPD1 MLX TNC CCR5 SORL1 SIRT3 EDNRA SARS2 CCR7 LRP1 ELAVL1 MCPH1 CCL5 SELP HLA-B PXN POU5F1 PRKCA MIF EDN1 P2RX7 SOD2 SCARB2 COL1A1 IFIH1 KRT18 EZH2 SLC37A4 CYBB UTRN EPHB2 FLT4 NPPC BMPR2 ACTA2 TP53 BRAP LAMA2 COX8A KDR LEF1 TUG1 KL KLF4 PAH COL1A2 ESR1 CD40LG NOX1 FGFR1 DUOX1 ATP5F1A SKIL ROCK1 HBB ASIC1 MAP3K5 ACVRL1 VHL AGT PDE5A NR4A1 RUNX2 UBE2A AXIN2 ELANE PIGN MMACHC DIPK1A CPB2 CHST13 PIK3CG VIP TCIRG1 DYNLL1 AGTR1 IL6 NR3C2 MAP3K7 SLPI KIAA0319L PLG PIK3C3 CCN1 EIF2AK4 FOXO1 PTGS2 ANGPT1 ALDH2 CRMP1 TAGLN DAPK2 ACTG2 NFATC3 CLCN7 PRKAB1 SIRT1 SMAD3 TMEM70 MCAT DUOX2 STAT1 HP PLK1 MFN2 TGFBR2 CFTR ABCC8 CYP2B6 DNM1L FOXM1 MFAP1 NAMPT CCL2 CHEK1 PDK4 KCNH4 TIMP1 PMS2 ACOT7 KRAS DLEC1 G6PC3 DOCK6 TBPL1 KRT8 PPARGC1A TRPC1 CAV1 PTPA THBS1 BSCL2 ELK1 GRIN2B TYRP1 TMED7 POSTN ACTG1 PTGIR ADIPOQ SNX10 RPL5 CXCR4 COG1 GATA6 RACK1 FLNA NFATC2 SLC25A24 GBA1 SUMO1 TNFRSF11B CD47 POTEM ACTBL2 LONP1 CHPT1 THBD IL10 SFTPB NOTCH3 ERN1 MIEF1 SERPINA3 MPO FLI1 TWIST1 CEACAM1 CYP1B1 NES ALMS1 FOXF1 TRPC6 COX5A LEP CXCL13 SAFB SBNO1 BMP10 HLA-DPA1 GDF11 SPHK1 POU5F1B IKBKG ARCN1 SRC EOGT VEGFA TRPV4 ADRB2 NFE2L2 MUC5B NSD2 NLRP3 EYA3 NKX2-1 ARHGAP31 TRAM1 MCU TMED7-TICAM2 PLCD4 MTOR CHDH ABCA3 IL18 ICAM1 MT-CO3 ITSN1 MUC1 CHI3L1 EGR1 LGALS1 HSP90AA1 CPOX MED12 EFNA1 FOSL2 SESN2 TBX4 ALB CTSS FIG4 MT-ND1 PIM1 RNPC3 PTPN11 NEDD9 CACNA1D SETD2 CCL21 TPH1 MT-CO2 SELENOP PRKAA1 RNF213

Column: 42003_2022_4169_MOESM13_ESM.xlsx-PAHGenesRabino-PAHGenesRabino
Caption: associations24. DEG from our models and other published datasets are listed in Supplementary Data **10**  Supplementary Data 10
Genes (203): FBLN5 MLX SERPINF1 ARAP1 TNFSF11 FCGR2A SFTPC ATP5F1A HSPG2 MT-CO1 KLRC4-KLRK1 NPRL3 MT-ND1 FKBP1B HCN3 MT-ND6 SMAD4 ABCB11 FAS GIT1 HLA-B STOX1 MGP GJA1 GNB5 KIAA0319L GRIN1 COL1A1 TLR4 FBN1 JAK2 SLC37A4 BDH1 PSTPIP1 CYB5D2 GJD3 MCC AGTR1 ADAMTSL2 DDAH1 ENG ARHGAP31 ACTA2 DVL3 HIF3A PTPN22 GATA4 BMPR2 LIPA ABCD4 FOXM1 MTHFR PDSS1 ELK3 CLEC12B NKX2-5 ADORA2A HFE NFU1 BCL11A CREB3L1 FOXF1 ALMS1 CRTAP LAMA2 HLA-DRB1 EPHB4 RBPJ UBAC2 TSC2 ACVRL1 AGPAT2 PLEKHG1 EPAS1 CXADR P3H1 DOCK6 NDUFS1 EDNRA SNX10 ERG ATP6V0A4 JAG1 TNFRSF1A DPP9 COL1A2 BSCL2 NOTCH3 PAM16 CLCN7 ATP5F1E NFIX PPIB CBLN3 NOTCH1 GAA KRT18 CPS1 C4A PPARG TGFB1 SLC9A3 IDS WDR25 THRB GUCY1A1 AHRR AP2B1 TBX1 SARS2 TBX2 CORIN HLA-DPB1 DLL4 CHST3 BMP1 CITED2 ATPAF2 CALCB ATP11A PHEX SFTPB TCIRG1 IDUA CAV1 SERPINE1 CSMD1 SLC8A3 STN1 ATP2A2 HCN1 GBA1 ACTR8 MPL C9 KRT8 SMAD9 FLNA FOS G6PC3 FAM13A ABCA1 MT-ND4 THBS1 SIRT3 SCARB2 APOE ERAP1 GPC1 CDIPT BANF1 ACE2 STX1A MEFV FABP3 ACADVL ELN TMEFF2 ABCC9 COX7B LIPT1 GATA6 ADGRF5 MT-ND5 LAMA1 DSP AMN NOS2 MT-CO2 IRF5 EIF2AK4 ZFPM2 DCTN4 EOGT ACKR3 TOPBP1 SERPINH1 CARF PARN ABCA3 DENND2C FKBP10 STAT1 APLNR CLCA4 MUC4 LIFR NOD2 EDN1 FGFR3 BMPR1B CCN2 MUC5B CERS1 PIGA STAT4 SPECC1L FIG4 ADA2 TSC1 IL12A TENM3 THPO

Column: 42003_2022_4169_MOESM7_ESM.xlsx-SMC-_BMPR2_knockdown_in_Normox-SYMBOL
Caption: by HPAEC BMPR2 silencing in normoxic HPAECs and HPASMCs are provided in Supplementary Data **4**  Supplementary Data 4
Genes (719): BMP6 UBE2C NBEAL2 IFITM2 LZTS3 MTSS1 ASS1 TDG COX7A1 CUBN SMC5 VTI1A ZNF267 SLC41A2 KIAA0319L CLCN7 NPC1 RPL31 PLEKHG1 YIPF2 IGFBP3 TNIK WEE1 PLAGL1 TRAPPC1 TP53INP2 P4HA2 FADS1 QPRT PTK2B RUVBL2 ECT2 TMEM216 COMMD2 CYP4V2 NUSAP1 IFITM3 SEC61G FAM149B1 KDELR3 DHCR7 P4HA1 ACAT2 GYS1 RPS13 PIK3C3 AURKB RPS29 ERGIC1 GPRC5A RPS4X PLK1 FAM162A CD200 TOMM34 SARM1 S100A6 EBF3 TADA2A MT1X SSR4 GPHN TCF7 FKBP11 TUBB4B PEX1 GALNT15 FBXO27 TET2 LOXL2 ATAD2B CCDC9 VPS33B CAVIN1 RBM39 OSBPL2 CNIH3 HNRNPAB FDPS FSTL3 SLC22A17 RGMB PPP1R13L MRPS34 DGKI NCAPG TDRKH EPB41 MAGED4B UTRN SMPD4 SERPINE2 PLPP2 LOX LXN CALM2 CDH2 SYNPO ZNF346 RPS27 ADAM19 KANSL1L SNN PLD2 PI16 APTX TEK CDCA4 NSMAF GCNT1 SULF1 GPT2 STX17 CCDC80 TMEM214 INSIG1 TMEM258 ZDHHC14 TERF1 PDCD1LG2 TMEM45A ZFPM2 SEC23A SYT14 PYCR1 MT1M TPM1 NDRG4 LRP4 TMEM167B MYBL2 PDP2 RBM14-RBM4 ACSL5 COQ8A MAGED2 SH2D4A ZNF516 SOX5 RASL10B FBLN2 USP18 FHL2 MFAP5 RPL18A SREBF2 MB21D2 KRT7 EMILIN2 TUBB6 MMP23B HSPG2 RRAS2 CHSY1 CXCL2 SNED1 RNF152 VGLL3 PGAM1 ITPK1 ADAMTS6 EDEM1 IL17RA TGFB1I1 CDCA2 RACGAP1 SECTM1 HOMER1 HTRA3 UCKL1 RASSF1 PPP1R7 DIAPH3 SVIL NCKAP5 MSMO1 FGF13 LYNX1 DLC1 FIG4 SH2D2A NEU1 HPS4 DUSP5 CA11 SHCBP1 VPS13A CEP250 RPS17 FBXO42 VEGFA FBXO5 SULT1B1 PIK3R3 SIAH2 TNFRSF14 TSPAN8 PRXL2A SLFN11 CCL11 ANKRD36C NUP205 CTNNAL1 TULP4 SEC24D ATRX AMOTL2 RAB4B STRIP2 SVEP1 SH3PXD2B ZPLD1 ID1 DDAH1 POLA2 PCYT2 CDC27 CDA SACK1D MDFI LCOR SLC2A6 BMP1 SORT1 LNPK RGPD8 ATP6V0E2 ARAP3 RAB30 CCDC77 MBTD1 CCNA2 GPNMB AMDHD2 PARP2 ZNF235 GPX7 KCTD11 ME1 SQLE KCNJ8 RPS11 PLOD2 PLK4 ARMC9 IFI27 TSNARE1 OMA1 SPRING1 ADAP1 ACOT1 ACY1 PFKP RPL11 BUB1 MELK SLC38A5 MMAB FN1 PENK CASP8AP2 LDHA IL15RA STIM1 ATXN3 ZNF343 SLC35B3 HSPA2 UGP2 TMEM39A HAS2 AKAP12 NHSL2 ALDOA ELOVL6 AKAP6 LOXL3 TUBB WNK4 SYF2 CYBA DENND4A PLOD1 RNF128 HMGCS1 ITGB3 ANLN CDKN2C CHURC1 NRCAM PHF7 GRAMD1B P4HB LSS KLHL24 UQCC5 COG1 FXYD5 FOXRED2 EFEMP1 EFHC1 PDLIM2 RPL10 CDK2AP1 ELN MAPKAP1 OSTC CRABP2 APCDD1L SLC68A1 AOPEP AMBRA1 TSPO ZCCHC8 CSMD2 SOST GINS2 MASP1 MRPL17 ACSS2 COL4A2 AGPAT3 VAV2 INSYN2B NCOA6 UAP1 MMP14 TUBA1C SDR39U1 POGLUT2 SERPINE1 MYCT1 CMIP DNAI4 PLP2 AMPD2 FABP3 RCAN1 PAQR4 ZNF672 C11orf68 EEF1A2 MBNL2 CPT1A NFKBIA ARRB1 RENBP PRELID2 RPLP2 APLN NTM CCN2 IKBIP FJX1 EFEMP2 RPS16 VSIR SNX30 TOGARAM1 CDCA8 VEGFC BET1L NATD1 MLPH HSD17B12 SC5D ADIRF SLC8A1 MTERF4 VARS1 DIRAS2 DACT1 DPH6 HILPDA COL4A1 CCDC124 BUB1B COXFA4L2 SEC13 NMNAT2 DAW1 MYADM ULBP2 FDFT1 CDH5 SLC2A3 SPARC SSR3 RASSF7 FBXL2 GPRIN1 PTCD1 DROSHA METTL26 LIMK1 BNIP3 COL5A3 STARD13 CTSK C5orf46 CKMT2 NFATC2 PAICS PYGL IRF1 C6orf141 SOD2 SLC2A1 ZNF202 TBL2 IL11 OST4 SRR PIGU CAV1 CDKN2B CDC37 BDNF ARSJ TMEM63B S100A10 IL4I1 MT1G RPS12 ABLIM3 CASP6 SNU13 MIF SLC37A1 MYLK RPL32 PTGS1 ZNF185 CCN4 RAPGEF1 CYB561A3 ST7 SPRY1 ALDH18A1 NAXD CSRP1 COL6A2 PHC1 PFKFB2 TCF19 CCNY SNX9 PRKAR2A PIR CSF2RB RAD51AP1 TP53INP1 CPAP RTF1 AADAC UPF1 NCAPH PTPRF PDE3A LMAN1 FADS2 TPX2 CD274 CLK4 MVD TUBGCP2 SSTR1 RBX1 SOCS3 TAGLN CNOT8 RRM2 CKAP2L BIRC5 TUBG2 FBN1 COL5A1 KIF14 RAB4A YEATS2 CTSS LAMC2 HMGCR POLD1 EDN1 EEIG1 PCOLCE POSTN GAPDH ZNF320 SQSTM1 TOP2A FNDC3A DMXL2 UHRF1 ZFP30 CFAP251 PFKFB3 LONRF2 UST POLH TFPI2 HSPE1 ALG13 ORC1 FERMT2 APOL3 PCDH10 TIMP1 ATP5ME WDR44 ANXA5 TNNT1 ANKRD1 RASSF2 IDI1 CEMIP CLPB TBC1D8B ARL4C VEPH1 CFAP184 COL5A2 TPI1 RPS18 MFSD11 TUFT1 ADGRG6 H3-3B POFUT2 NF1 CNN2 TRPV2 ITGBL1 TIMP3 C3orf62 RASIP1 ADCY1 AARSD1 HHIP LPIN1 ARF4 ISLR ARMCX2 PBK REXO2 NEGR1 MRPL35 DHCR24 TUBA1B IGFBP7 EED PGD KRT10 FECH PAPSS2 NEK7 CDC42EP5 FTSJ1 PGK1 RAB31 TUBB2A ICAM5 LRRC8D RPL30 PCSK9 VKORC1 PPAN LDOC1 FASN SULT1E1 COL3A1 HMGA2 TNC CD109 ERRFI1 TANGO6 TK1 ADCY7 CDC25A CRHBP FMOD CIP2A POLR3C ILK MACROD1 DNAJC1 AXL FAT3 ADAMTS1 TMEM97 TAC1 PHETA2 RPS8 DIRAS3 B4GALT7 BGN KRTCAP2 CCND3 SPDL1 PAFAH1B3 BEST1 GSPT2 NCEH1 BCKDK TES DNAJB4 PLXNA3 PDE7B MCM10 SNAPC1 KIF4A SLC17A9 WBP2 FAM120C RBM26 SERPINH1 MMP15 SLC16A1 TNFAIP8 CYB561 PIK3IP1 COL6A1 SLC7A8 LIMA1 ISG20 ZNF774 RPL29 ATPAF2 FSCN1 R3HCC1L DNMBP PODXL EFNA5 YIF1A CDH11 RAB27B NFKBIZ FAM187A DYRK4 CRIP2 SLC40A1 TSPAN13 RNF122 FSTL1 ATF6B TIPE3 BDH1 MT1H THBS1 ASPM SMURF2 LGALS1 CEP68 NR2F6 THY1 RPL39 KIF11 MTMR4 MTHFR RHCG TRIB1 JTB RRAGB CDC73 FOXD1 H2BC21 ANGPTL4 RPL35 SEC61B CA9 SCD WDR54 TCAF2 DSP GFUS LYRM2 KCND2 SLC16A3 FKBP14 SELENOW RARRES2 NBPF19 SERPINA3 P2RX4 PPP2R5B LSM11 TNXB CARD11 CDH13 PIGO TRNAU1AP TANC2 KIAA0319 GLDN LIMS4 ENO1 TMEM121 CALU RPL23 HABP4 SNX8 ZNF576 GPSM2 ODF2 NPTXR YIF1B COX8A SLC7A2 LARGE1 RCHY1 B4GALT4 CYP51A1 C1QTNF5 PIH1D1 FKBP10 MCM6 RCN3 SRM
